Source: Rummagene, which extracts columns of genes from supplementary tables. Genes are given as human symbols even where the study used another organism, and not in the table's order.

Genes (433): TLN1, PCMT1, RPS10, TRIM3, STRAP, POLE3, MYPN, DPY30, AARS1, PDIA4, UBR5, EIF3L, COPB2, KATNAL2, GRPEL2, PIR, MRPL54, UCHL5, MYL12A, HTATSF1, UTP18, CNOT12, PAPSS1, SNRPD1, PDCD4, PPP2R5D, PLOD1, HNRNPA3, ANKLE2, ELAVL1, PRDX5, ADRM1, MRTO4, PRMT3, MAP4, LARS2, AAAS, SRSF4, TBC1D4, LRPPRC, ECE1, SSRP1, EXOSC10, TWF2, NIPBL, PRRC1, PTGES3, PLCB3, RBM26, CUL1, RNF114, FKBP8, IVD, ATP5F1A, CRKL, LTF, IDH3A, SNX6, BCCIP, NQO2, DRG1, FLYWCH2, APOE, SMU1, IRF2BP2, GOLGB1, SFN, TUFM, INF2, NPC2, SAFB, SPC24, CD109, COPG1, LSM8, NSUN2, C9orf78, UCHL3, AKR1B1, CKB, NCAPD2, NDUFAB1, EIF5B, ACAT1, USO1, PPP5C, ZC3H15, NAPRT, SEC16A, CMPK1, SF3A2, COPB1, ATP2B1, GCHFR, RPE, CDK4, PTCD1, CRIP2, CD9, BID, DCXR, FSCN1, NUF2, ALDH1B1, PSMB4, DNAJC10, CNN3, DOHH, STK26, PES1, BAG1, EEA1, RPL35, SERPINB1, METAP2, SPART, CAV2, MSI2, PON2, PRKCA, DNAJC9, TMEM43, SH3BGRL, SHC1, BUB1B, ARCN1, H1-3, PPAN-P2RY11, SNRPE, CHP1, NRDC, PTBP2, CDA, APLP2, DECR1, GSS, SHTN1, CNBP, ABCD3, HBA2, RBM8A, HINT2, PDLIM1, FAM162A, GSR, TMED2, PHB2, PC, GNA13, HSDL2, C11orf58, RBMS2, L1CAM, DNAJA1, ATXN2L, ATIC, MYADM, TOP2A, UGDH, BTF3L4, ESD, PRKACA, THOC1, TSLIG3B, ADSS2, PREP, PUS1, TUBA4B, SUPT16H, PDLIM5, CDK6, TUBA4A, WDR77, ACP1, GFM1, FHL2, FHOD1, MCAM, GRHPR, LRRC47, PSMA1, RPL26L1, KCMF1, NDC1, ASPH, RPL18, ATP1B3, RAB31, NUP37, IGF2R, EIF2A, CLTC, UAP1, CRTAP, NENF, RPA3, ANXA8L1, HSPBP1, ALDH16A1, TPD52, LAMP2, TSR2, BIN1, ANKRD17, ABCC1, GPX1, PELP1, GSTZ1, TSNAX, KRT7, CAND1, DDX21, EHD1, AHNAK2, SDF4, HTRA1, TPP1, APEH, UBE2T, PLEC, TMPO, UBE2N, UBE2E1, DCUN1D1, XPO5, FN1, ACAT2, GC, TMOD3, BLVRB, CLPP, SRP14, SLC2A1, DNTTIP2, RPL29, PSMB6, KPNA6, ALDH2, FLII, RPL27, PLRG1, TRMT10C, CYB5R3, GRN, NEDD8, COL5A1, PRMT5, HDHD5, PSMG3, NNMT, RCN1, XRN2, ITGB1, HS1BP3, GSTP1, CKAP4, PELO, SLC75A1, CALU, UAP1L1, PSMA7, ABHD11, RPL15, ZNF428, TMED9, RBM22, PLAA, PODXL, NDUFS1, PTGES2, ARPC1B, SRSF6, SH3BGRL3, ZNF622, STOM, XPNPEP3, CUL4A, PSMB2, PSIP1, NUP155, GFPT1, LPL, MTCH2, CUTA, CHMP5, KRT2, EWSR1, MAPK1, SMS, SLC25A24, ALDH18A1, RTRAF, IDH3B, FANCI, FADD, APRT, RCN2, PSMD9, SERPINB6, ECH1, MKKS, ATP13A1, ARL3, PLOD2, ABRACL, PRKDC, RCC1, ATG3, CDK1, LARP4, CRNKL1, SCCPDH, EIF2S2, PAIP1, UBE2H, MTAP, RPS13, STRBP, GOLGA3, PPP1R7, STT3B, TRMT1, DYNC1LI2, HNRNPH2, PFDN5, PWP2, PHPT1, AHNAK, SRPRA, CYCS, VAMP3, F5, TRA2B, USP47, ALDH7A1, PPA1, CKS1B, COPS2, VCP, AP3S1, PGRMC1, UQCRC1, CETN2, COX6B1, FAHD1, IARS2, PSAT1, SAMHD1, PIN1, ZNF90, AK1, SLIRP, TRIP13, OAT, FDFT1, FKBP5, ACTR3, CWC27, MRI1, NONO, RPS18, TMSB4X, NUP153, HCFC1, RPL13, FERMT2, RFC2, S100A10, C4A, OGA, SNRNP40, UFD1, LMAN1, EEF1A2, THRAP3, PAWR, HNRNPF, HMOX2, DIS3, SRSF3, AARSD1, EIF3I, RBM14-RBM4, SF3B6, NUP133, PSAP, EXOSC8, COASY, RPN2, SORD, EIF2B2, C3, RPS24, PHGDH, HMGCS1, TBCD, RBM3, GCSH, UBE2I, STOML2, EEF1AKMT1, DNM2, TNS4, KPNA2, DDX18, MAT2B, RPL18A, ALB, BASP1, PRDX3, LAMC1, PGRMC2, PARVA, NUP210, H2AC20, SUB1, VDAC3, HNRNPDL, DSTN, WNK1, RPL30, EPS8L2, BAX, MIF, ENO3, TAF15, DDX46, ATP5F1D, SRI, SCP2, IK, KPNA1, LRSAM1
Column: 41598_2018_34904_MOESM3_ESM.xlsx-Significantly_changed_proteins-Abbreviation
Caption: Dataset 2

Paper: PMC6362012
